Gene lists read by software from the paper's tables and supplementary files (Rummagene). Names were converted to human gene symbols, whatever the organism studied; row order is not kept.

Genes (125): ANXA1, LRP1, CD99, CD3G, KRT7, ADAM15, SLC44A1, MCAM, CD46, CCL3, TSPAN7, ABCG2, RTN4, CD4, CCR7, CD9, ACTL6A, CADM1, PBXIP1, IL2RA, CDC20, IL6ST, LGALS3, RHAG, SLC2A2, AADAC, ICAM4, ACTA2, AKAP1, FLT1, CTNNB1, ALDH1A1, B4GALT5, SOX9, CDH5, CD27, GLUL, LYZ, ECM1, ITGA11, KLF6, CD34, CD14, CD68, B2M, KLRB1, ICAM1, PARP1, ANP32E, ABCG1, NES, MAGEA4, CD74, EZR, CD83, THY1, CD24, CD44, IL3RA, CD40, ACAT2, SDC1, FABP5, ALCAM, TF, TM4SF1, CPM, CXCR4, PLLP, ADAMTS4, CYP17A1, ABI2, BCL2A1, CD3D, ARL14, CCR6, NRP1, TSPAN12, AKAP12, ANXA11, LRRC32, PECAM1, PTPRC, ANPEP, A1BG, CDH1, FCGR3A, EPCAM, HPRT1, CD38, UCHL1, A2M, TSPAN13, ADI1, ANXA5, KRT18, ITGB1, CDH2, ACVRL1, VWF, CYP2C9, ENG, CD37, MYC, ACADS, ADAMTS1, KLRD1, ACTN1, KIT, ITGA5, ITGA6, ITGA1, IL7R, CD8A, ABRACL, AQP3, APOE, KRT19, ACTB, SPN, AFP, ADAMTS5, CCNA2, FXYD2, ABCC3
Column: 41419_2022_4654_MOESM3_ESM.docx-0-Table_S3_Marker_genes_in_tumor_and_cytotoxic_cells
Caption: by cytotoxic cells was mainly received by the tumor cells (Fig. 3B-D and Table **S3**)  Table S3

Genes (391): NDUFA13, BLOC1S1, PSMD4, HLA-DMA, NDUFB1, APOA2, GEM, LTB, SPOCK2, DAD1, AP2M1, SH3BGRL3, BTG3, FXYD5, NDUFA6, ETFB, HINT1, COX8A, TMEM167A, PBXIP1, MORF4L1, NOP10, SMS, ISG15, GNLY, PRDM1, MYL6, SEC61G, BST2, TALDO1, S100A11, IL32, EIF4E, GLRX, DNAJA1, ATP6V1F, CLU, SLC3A2, ERH, HPRT1, NDUFB8, HSPE1, FAS, CD58, ATP6V0E1, PSMD14, UBE2B, NR3C1, NDUFB5, C12orf57, TNFRSF9, CTNNB1, ADRM1, OAZ1, CD59, ARPC3, CCT4, ATP6V0B, ICOS, NDUFB3, ZBTB38, TBC1D4, PTTG1, SPP1, STAT3, IL1R2, HLA-A, ARL6IP5, ARID5B, HSPA8, DNAJB1, PFN1, CISD2, AP2S1, CCR6, LGALS1, NDUFAF3, RNF181, CYTIP, UQCR10, CHMP2A, HSPD1, COX6C, S100A4, TMBIM6, ATP5PD, PSMA2, NAMPT, CTLA4, TXN, ROMO1, NDUFA11, TSPO, UGP2, RAB9A, TMEM258, ZNHIT1, CORO1B, NDUFC1, CLIC1, TNFRSF4, ANXA2, UBE2N, PSMA1, RBX1, HTATIP2, EIF3J, PSMD8, NDUFB2, ANP32A, ATP5MK, SERPINB9, EIF3H, PSMA7, PSMB8, SPCS1, SELL, NDUFB4, ANAPC16, IFI6, ATP5MJ, TXNDC17, MRPL47, ATP5F1A, MRPL51, DUSP4, GBP2, TMBIM4, RAP1A, TMEM50A, CFAP20, GBP5, TMED9, COPE, CALM3, PSMB2, GTF2A2, TMCO1, CD27, SUMO2, SRP14, SELENOH, PDCL3, S100A6, NDUFV2, VAMP5, SKP1, SNRPC, GAPDH, SIT1, SEC11C, USP15, NDUFB7, HERPUD1, NDUFA1, BEX3, FABP5, HSPA1B, PDIA6, NDUFAB1, MRPS21, EPSTI1, NBDY, ARPP19, GSTO1, PRDX3, PSMB1, MRPL18, PRDX2, COX17, NDUFS6, PARK7, CACYBP, SRI, SOD1, SNRPE, CFLAR, STAM, RHOC, UBC, PPA1, ALDOA, PLIN2, ITM2A, TYMP, COPZ1, MICOS10, DYNLL1, AHSA1, COX6B1, HSBP1, SELENOT, PHPT1, MRPL52, TRMT112, CMTM6, TPI1, NOP58, PGAM1, LAMTOR5, GNG5, MMADHC, NDUFS7, TIGIT, DUSP10, ATP5F1E, CHCHD2, ST13, MAT2B, NDUFA2, LMAN2, UQCRB, MRPS6, PSMB9, ATP5MG, EIF6, SAR1B, HSP90AB1, CIAO2B, BATF, PSME2, MTHFD2, CHMP5, IFI27L2, IL10RA, CUTA, CD52, CAPZA2, NDUFC2, TRAPPC1, PHLDA1, RAB11A, RPA3, PSMB5, DOK2, GALM, CXCR3, TMSB10, PRR13, RPS26, BANF1, ARPC1B, STIP1, NIBAN1, SFT2D1, PRDX1, HSP90AA1, DNPH1, POMP, ATP5MC3, PSMD7, APOBEC3C, RGS1, EMP3, RHBDD2, UQCRQ, HSPH1, PGK1, ELOB, UBE2D3, PAIP2, NCOR2, TMEM59, VAMP8, ACP5, NPC2, PMAIP1, STING1, LAMTOR4, RGS10, OCIAD2, RAC1, COX6A1, CSTB, COPS9, TNFRSF18, ANAPC11, CHURC1, CCND2, MGST3, SLIRP, BUB3, NT5C3A, LGALS3, YWHAB, CAST, DYNC1I2, NUDC, TIMP1, CASP1, COX7A2, RANBP1, AMBP, WDR83OS, GPX1, UBL5, FKBP1A, ATOX1, B2M, UCP2, BIRC3, PRDX5, APOE, CCT3, ANXA5, GTF3C6, ARLN, ATP5PF, NDUFB11, KRT10, ATP5ME, LAPTM4A, DGUOK, IL2RG, EID1, CCT6A, TMSB4X, CTSC, PSMB3, UQCR11, SUMO1, ICA1, SAT1, PET100, MDH1, CNIH1, ZFAND2A, RPS27L, ATP5MC2, APOC1, RAB1A, COX5B, MDH2, FTL, POLR2J, LAT, SAMSN1, PKM, ATP5MC1, NEDD8, EIF2S2, CKLF, IL2RA, ACTB, SPATS2L, CARD16, CCL20, ECH1, PDCD10, PFDN2, BRK1, LY6E, DYNLRB1, STMP1, PSMC1, GPX4, PFDN4, LAIR2, BSG, SF3B6, RNF145, ATP5MF, COX5A, PIM2, MPC2, YWHAE, HSPA1A, CD2, ENO1, MIF, CLEC2D, HBP1, TANK, COX7A2L, CD3D, PLP2, ATP5F1C, SERPINA1, ANXA7, CD74, MRPL33, VTN, FOXP3, COXFA4, SERF2, HSPB1, CXCR6, COX20, RBPJ, NICOL1, BBLN
Column: 41419_2022_4654_MOESM2_ESM.docx-0-Table_S2_Tumor-specific_marker_genes_of_cytotoxic_cells_2
Caption: Gene Ontology analysis were performed for the marker genes of the cytotoxic cells (Table **S2**)  Table S2

Paper: PMC8901912
